Gene lists read by software from the paper's tables and supplementary files (Rummagene). Names were converted to human gene symbols, whatever the organism studied; row order is not kept.

Genes (24): JARID2, KDM6B, KDM4A, KDM1B, PHF8, KDM6A, PHF2, KDM2A, KDM4C, KDM5A, KDM4D, KDM4B, KDM5B, KDM4E, RIOX2, KDM3B, KDM2B, RIOX1, KDM1A, KDM5C, JMJD1C, KDM8, KDM7A, KDM3A
Column: v1.xml-Table_1-Unnamed_0

Paper: PMC4724550
